Gene lists read by software from the paper's tables and supplementary files (Rummagene). Names were converted to human gene symbols, whatever the organism studied; row order is not kept.

Genes (5): ACTA2, CCN2, IL6, LIF, RPS6
Column: v1.xml--Unnamed_0

Paper: PMC13694989
